Paper: PMC5646955
Gene lists read by software from the paper's tables and supplementary files (Rummagene). Names were converted to human gene symbols, whatever the organism studied; row order is not kept.

Column: mmr-16-04-3777.nxml--Gene
Caption: DLBCL samples compared with wild-type samples and the top 30 DEGs are listed in **Table I**  The top 30 DEGs in TET2 mutated DLBCL samples compared with wild-type samplesZIK1SLC9A7FAM129CVCANZNF256ZNF542PRNU2-6PKIAA0226LVDRIFT57APOBEC3BZNF667-AS1SERPINB9SDR42E1BCL2KCNN3ZNF350PRRG4SLC7A11CEP68SPP1ZNF382EMP1PLA2G2AGPR183PDGFRACHPFCRY1LZTFL1AKT3
Genes (27): LZTFL1 VCAN ZNF350 GPR183 IFT57 CEP68 PDGFRA AKT3 ZNF382 CHPF EMP1 SERPINB9 ZNF256 PLA2G2A KCNN3 VDR APOBEC3B SDR42E1 SLC7A11 SLC9A7 ZIK1 RUBCNL NIBAN3 PRRG4 BCL2 CRY1 SPP1
